Source: Rummagene, which extracts columns of genes from supplementary tables. Genes are given as human symbols even where the study used another organism, and not in the table's order.

Genes (5): PTGS1, IL25, DUOX1, TBXAS1, PLA2G1B
Column: DataSheet4.pdf-0-Unnamed_0

Paper: PMC12089129
